Source: Rummagene, which extracts columns of genes from supplementary tables. Genes are given as human symbols even where the study used another organism, and not in the table's order.

Genes (444): AARD, ABCA5, ABCA6, ABCA8, ABCC4, ABLIM1, ABLIM3, ACKR1, ACSL4, ADAM12, ADCY4, ADGRF5, ADGRL4, ADH1B, ADIRF, AKAP5, AKAP6, ALDH1A1, ALDH1A2, AMER1, ANKRD45, ANO1, ANXA1, ANXA3, AOX1, APOD, APOL1, APOL6, ARAP2, ARHGAP15, ARHGAP18, ARHGAP29, ARHGEF6, ARRB1, ARSJ, ASB5, ASS1, ATP8B4, AXL, BCAT1, BCL11A, BIRC3, BMAL1, BTBD8, C1R, C1S, C5orf63, CAB39L, CABCOCO1, CALCRL, CAPN6, CASP4, CAVIN2, CBX7, CCDC68, CCL14, CCL2, CCL21, CCL28, CCN2, CCPG1, CD1C, CD24, CD34, CD36, CD48, CDCA7, CELF2, CEMIP, CERS6, CFH, CFHR1, CFI, CFLAR, CGAS, CHRDL2, CITED2, CLIC2, CMA1, CNTROB, COBLL1, COL3A1, COL4A6, CORIN, CPA3, CPEB2, CPED1, CPXM2, CRHBP, CRIM1, CRISPLD1, CRMP1, CTNNAL1, CTSG, CTTNBP2, CXADR, CXCL14, CYBRD1, CYP39A1, CYP4X1, CYSLTR1, CYYR1, DCP1B, DCX, DDB2, DEPTOR, DIPK2B, DKK3, DNAH14, DNAJC24, DNAJC28, DNALI1, DOCK5, DOCK9, DORIP1, DPP4, DPP6, DPT, DSG2, DUSP1, DUSP6, EBF1, EDA2R, EDNRB, EFEMP1, EFHD1, EGFL6, EGR1, ELAPOR2, ELMO1, EMCN, EMP1, ENC1, ENDOD1, ENPEP, ENTREP1, EPAS1, EPB41L2, EPB41L4A, EPHB1, ERG, ERO1B, EVI2B, EYA1, F8, FABP4, FAM171A2, FAT4, FAXDC2, FCER1A, FGD4, FGF12, FGF7, FGL2, FHL5, FIGN, FLT1, FMO2, FOS, FOSB, FOXP1, FOXP2, FRAS1, FRK, FRMD3, FRZB, GABARAPL1, GABRA2, GABRA3, GABRQ, GALNT13, GALNT17, GAPT, GARNL3, GATA2, GBP2, GBP4, GCLC, GCNT4, GCSAML, GHR, GIMAP1-GIMAP5, GIMAP2, GIMAP4, GIMAP6, GIMAP7, GNA14, GNAI1, GNG11, GOLM1, GPC4, GPM6A, GPR146, GPX3, GRIA2, GRPR, GSTM5, GUCY1B1, HBA2, HIVEP2, HPGDS, HSD11B1, HTATIP2, HTRA3, HYCC1, IFI44, IFI44L, IFIT2, IFIT3, IFIT5, IGLON5, IGSF3, IL18, IL33R, INMT, IRAK3, ITGA3, ITGB1BP2, ITGBL1, ITIH5, ITPRID2, JUN, KAT2B, KCNK2, KDR, KIAA1143, KIF5C, KLHL4, KYNU, LIFR, LIMCH1, LMNTD1, LPCAT2, LRRC17, LRRC7, LRRK2, LRRTM1, LTBP2, LXN, LYZ, MANSC1, MAOB, MAP2, MAP3K8, MAPK10, MARK1, MCTP1, MCUB, MET, MEX3B, MFAP2, MFSD6, MGARP, MGAT4A, MGST1, MINDY2, MMP11, MMP16, MMP7, MMRN1, MS4A2, MTUS1, MYCT1, MYEF2, MYO1D, MYO5C, N4BP2, NAP1L2, NAV2, NDP, NEDD4, NEFL, NEGR1, NEK7, NFKBIZ, NKAIN3, NOSTRIN, NPR1, NPTX2, NR3C1, NR3C2, NR5A2, NRCAM, NRG1, NRN1, NT5E, NTN4, NTRK2, NTRK3, NUAK1, OCIAD2, OPTN, OR2A7, OSR1, OTULINL, OXCT1, P2RY14, PAK3, PALMD, PAM, PAPPA2, PARD6G, PARP8, PCDH11X, PCOLCE, PCP4L1, PCYOX1, PDE10A, PDE11A, PDE4DIP, PDGFD, PDLIM3, PECAM1, PHGDH, PI15, PLA2R1, PLCB4, PLCE1, PLP1, PLPP4, PLSCR1, PLSCR4, PODN, PPARG, PPFIA2, PRDX6, PREX2, PRKAA2, PRKCH, PRL, PROCR, PROS1, PTCHD4, PTGER3, PTGFR, PTGS2, PTPN13, PTPRB, PTPRK, PXDC1, PYGM, RAB3C, RAD51B, RAP2C, RAPGEF4, RAPGEF5, RASSF9, RBBP8, RBP7, RGCC, RGN, RGS13, RGS7BP, RHEX, RNF125, RORA, RPE65, RSPH3, S100A4, S1PR3, SAMD9, SAMHD1, SAMSN1, SATB2, SBDS, SCIN, SCN5A, SCN7A, SEC11C, SELE, SEMA3D, SERINC5, SERPINB1, SERPINB9, SERPINE1, SH3PXD2B, SKAP2, SLC16A4, SLC24A3, SLC2A3, SLC39A2, SLC41A2, SLC5A4, SLC7A11, SLCO2A1, SNAPC1, SNX10, SNX25, SOCS3, SORBS2, SOX4, SP140L, SPATA18, SPCS3, SPIN4, SPRY1, SQOR, ST6GAL1, ST6GAL2, STARD13, STEAP4, SVEP1, SVIP, SYNE2, SYT10, TACR1, TDO2, TENM1, TFAP2C, TFPI, TGFB3, TGFBR2, THBS2, THSD4, TLCD4, TLR4, TM4SF1, TMEM47, TMEM88, TMSB15B, TMTC1, TNFSF10, TNFSF4, TNIK, TPSAB1, TRHDE, TRIB1, TRPS1, TSPAN12, TTLL7, TUBA4A, TXNRD1, TYMS, UGP2, UNC5D, VCAN, WNT2B, ZDHHC2, ZFHX4, ZFP36, ZFPM2, ZMAT3, ZNF578, ZNF711
Column: Table_5.XLSX-mRNA_GSE45188-symbol
Caption: to support the low expression of FOS in the fibroid samples (Figure 6B and **Supplementary Table 5**)  Click here for additional data file

Genes (95): ABLIM1, ADAM12, ADAMTSL3, ADH1B, ANO1, ANXA1, ASPA, ATF3, ATP8B4, BHMT2, BIRC3, BTG2, C1R, C1S, C3, CA12, CADM1, CBLN1, CCKBR, CCL23, CCN1, CCND1, CDH11, CDH3, COL2A1, COL4A1, COL5A1, COL5A2, COLEC12, COMP, CRABP2, CRHBP, CRMP1, CSF2RB, DKK2, DLK1, EDNRA, EDNRB, EFEMP1, EFNB3, EGR1, EHD3, FBN2, FCER1A, FOS, FZD5, GATA2, GPM6A, GPX3, GRIA2, GRP, GSTM2, HOXA5, HS3ST1, IL15, IL20RA, IL6R, ITM2C, KIF5C, KIT, KLF2, KLF4, KLK7, KRT19, LIFR, LOXL2, LRP12, MAFB, MAFF, MBP, MFAP2, MMP10, MMP11, MS4A2, MSX1, NETO2, NPTX2, NR3C2, NR4A2, PCLAF, PERP, PLA2G4A, PLAT, PPL, PRL, PTCH1, PTGS2, RBP1, SFRP1, SFRP4, SOX17, STMN2, TFPI, TNN, UST
Column: Table_4.XLSX-PPI-node1
Caption: based on 167 MRGs with the combined scores of every node restricted over 0.5 (**Supplementary Table 4**)  Click here for additional data file

Genes (91): ABLIM3, AOX1, BTG2, C1S, C3, CAVIN2, CCN1, CCND1, CDH3, CFD, CLIC5, COL4A1, COL5A1, COL5A2, COMP, CSF2RB, EDNRB, EFEMP1, EGR1, FBN2, FOS, FZD5, GATA2, GOLM1, GRIA2, GRP, GSTM2, GSTM5, HOXA5, IL15, IL20RA, IL6R, KIF5C, KIT, KLF2, KLF4, KRT19, LIFR, LOXL2, LY75, MAFB, MAFF, MBP, MEOX2, MEST, MFAP2, MMP11, MS4A2, MSX1, NAV2, NETO2, NPTX2, NR3C2, NR4A2, NRN1, OLFML1, PCLAF, PERP, PLA2G4A, PRL, PSD, PTCH1, PTGS2, PTHLH, SATB2, SELE, SEMA5A, SERINC5, SERPINF1, SFRP1, SFRP4, SHOX2, SOX17, STMN2, STRA6, SULF1, TACSTD2, TFAP2C, TFPI, TFPI2, TNFSF10, TRIB1, TUBB2B, TYMS, UST, VCAN, WIF1, ZBTB16, ZFP36, ZFPM2, ZMAT3
Column: Table_4.XLSX-PPI-node2
Caption: based on 167 MRGs with the combined scores of every node restricted over 0.5 (**Supplementary Table 4**)  Click here for additional data file

Genes (221): AMBRA1, APOL1, ARNT, ARSA, ARSB, ATF4, ATF6, ATG10, ATG101, ATG12, ATG13, ATG14, ATG16L1, ATG16L2, ATG2A, ATG2B, ATG3, ATG4A, ATG4B, ATG4C, ATG4D, ATG5, ATG7, ATG9A, ATG9B, ATIC, BAG1, BAG3, BAK1, BAX, BCL2, BCL2L1, BECN1, BID, BIRC5, BIRC6, BNIP1, BNIP3, BNIP3L, CALCOCO2, CAMKK2, CANX, CAPN1, CAPN10, CAPN2, CAPNS1, CASP1, CASP3, CASP4, CASP8, CCL2, CCR2, CD46, CDKN1A, CDKN1B, CDKN2A, CFLAR, CHMP2B, CHMP4B, CLN3, CTSB, CTSD, CTSL, CX3CL1, CXCR4, DAPK1, DAPK2, DDIT3, DIRAS3, DLC1, DNAJB1, DNAJB9, DRAM1, EDEM1, EEF2, EEF2K, EGFR, EIF2AK2, EIF2AK3, EIF2S1, EIF4EBP1, EIF4G1, ERBB2, ERN1, ERO1A, FADD, FAS, FKBP1A, FKBP1B, FOS, FOXO1, FOXO3, GAA, GABARAP, GABARAPL1, GABARAPL2, GAPDH, GNAI3, GOPC, GRID1, GRID2, HDAC1, HDAC6, HGS, HIF1A, HSP90AB1, HSPA5, HSPA8, HSPB8, IFNG, IKBKB, IKBKE, IL24, IRGM, ITGA3, ITGA6, ITGB1, ITGB4, ITPR1, KIF5B, KLHL24, LAMP1, LAMP2, MAP1LC3A, MAP1LC3B, MAP1LC3C, MAP2K7, MAPK1, MAPK3, MAPK8, MAPK8IP1, MAPK9, MBTPS2, MLST8, MTMR14, MTOR, MYC, NAF1, NAMPT, NBR1, NCKAP1, NFE2L2, NFKB1, NKX2-3, NLRC4, NPC1, NRG1, NRG2, NRG3, P4HB, PARP1, PEA15, PELP1, PEX14, PEX3, PIK3C3, PIK3R4, PINK1, PPP1R15A, PRKAB1, PRKAR1A, PRKCD, PRKCQ, PRKN, PTEN, PTK6, RAB11A, RAB1A, RAB24, RAB33B, RAB5A, RAB7A, RAC1, RACK1, RAF1, RB1, RB1CC1, RELA, RGS19, RHEB, RPS6KB1, RPTOR, RUBCN, SAR1A, SERPINA1, SESN2, SH3GLB1, SIRT1, SIRT2, SPHK1, SPNS1, SQSTM1, ST13, STK11, SUPT20H, TBK1, TM9SF1, TMEM74, TNFSF10, TP53, TP53INP2, TP63, TP73, TSC1, TSC2, TUSC1, ULK1, ULK2, ULK3, USP10, UVRAG, VAMP3, VAMP7, VEGFA, VMP1, WDFY3, WDR45, WDR45B, WIPI1, WIPI2, ZFYVE1
Column: Table_3.XLSX-线粒体自噬-gene
Caption: We extracted 232 autophagy related genes from the autophagy website3 (**Supplementary Table 3**)  Click here for additional data file

Genes (252): ABCA6, ABCA8, ABLIM1, ABLIM3, ACKR1, ACTC1, ADAM12, ADAMTSL3, ADH1B, ADIRF, ALDH1A1, ANO1, ANXA1, AOX1, APOD, ASPA, ATF3, ATP8B4, BHMT2, BIRC3, BTG2, C1R, C1S, C3, C7, CA12, CADM1, CAPN6, CAVIN2, CBLN1, CBX7, CCKBR, CCL23, CCN1, CCN5, CCN6, CCND1, CD24, CD69, CDH11, CDH2, CDH3, CEBPD, CEMIP, CENPU, CFD, CITED2, CKS2, CLDN10, CLIC5, COL2A1, COL4A1, COL5A1, COL5A2, COLEC12, COMP, CORIN, CPA3, CRABP2, CRHBP, CRMP1, CSF2RB, CXADR, CXCL13, CXCL2, CYP4B1, DCX, DEPTOR, DKK2, DLK1, DPT, DPYSL4, EDNRA, EDNRB, EFEMP1, EFNB3, EGFL6, EGR1, EHD3, ENPP4, EPYC, FBN2, FCER1A, FDXR, FGL2, FHL5, FHOD3, FOS, FOSB, FZD5, GATA2, GOLM1, GPC4, GPM6A, GPSM2, GPX3, GRAMD2B, GRIA2, GRP, GSAP, GSTM1, GSTM2, GSTM3, GSTM5, HBB, HEPH, HMGB3, HOPX, HOXA5, HOXC6, HS3ST1, HSD17B6, HTATIP2, HTR2B, IGFBP6, IGSF3, IL15, IL17B, IL20RA, IL6R, IRAK3, ITM2C, KCNG1, KCNJ4, KCNN2, KERA, KIF5C, KIT, KLF2, KLF4, KLK7, KRT19, LAMC3, LAMP5, LIFR, LOXL2, LRP12, LY75, MAFB, MAFF, MAP3K8, MBP, MEOX2, MEST, MFAP2, MMP10, MMP11, MMP7, MS4A2, MSX1, MTCL1, N4BP2L1, NAP1L2, NAV2, NETO2, NLGN4X, NPTX2, NR3C2, NR4A1, NR4A2, NREP, NRN1, NUDT11, NUSAP1, OLFML1, OMD, P2RY14, PAGE4, PCLAF, PCOLCE2, PCP4, PDE2A, PDGFRL, PDK4, PERP, PHLDA1, PLA2G4A, PLAAT3, PLAT, PLP1, POGLUT2, POPDC2, POSTN, PPL, PPP1R1A, PRL, PSD, PTCH1, PTGS2, PTHLH, RAD51B, RASL11B, RBP1, RERGL, RGS13, RGS2, RGS4, RGS5, SATB2, SCD, SCG2, SCN7A, SELE, SEMA5A, SERINC5, SERPINF1, SFRP1, SFRP4, SHOX2, SLC24A3, SLC5A3, SNAI2, SNCA, SOX17, SOX4, SPSB1, SRPX, SRPX2, STMN2, STRA6, SUGCT, SULF1, SYBU, TACR2, TACSTD2, TDO2, TENM1, TFAP2C, TFPI, TFPI2, THBD, TLR3, TNFSF10, TNN, TOP2A, TPSAB1, TPSB2, TRIB1, TRPC4, TRPC6, TRPS1, TUBB2B, TYMS, UST, VCAN, WFDC1, WIF1, ZBTB16, ZFP36, ZFPM2, ZMAT3, ZNF365
Column: Table_1.XLSX-mRNA_res-symbol
Caption: myometrium tissue (133 up-regulated and 134 down-regulated) were identified in GSE64763 (Figure 1A and **Supplementary Table 1**)  Click here for additional data file

Genes (165): ABLIM1, ABLIM3, ACTC1, ADAM12, ADAMTSL3, ADH1B, ANO1, ANXA1, AOX1, ASPA, ATF3, ATP8B4, BHMT2, BIRC3, BTG2, C1R, C1S, C3, CA12, CADM1, CAVIN2, CBLN1, CBX7, CCKBR, CCL23, CCN1, CCN6, CCND1, CDH11, CDH3, CFD, CLDN10, CLIC5, COL2A1, COL4A1, COL5A1, COL5A2, COLEC12, COMP, CORIN, CRABP2, CRHBP, CRMP1, CSF2RB, DKK2, DLK1, EDNRA, EDNRB, EFEMP1, EFNB3, EGR1, EHD3, FBN2, FCER1A, FHOD3, FOS, FZD5, GATA2, GOLM1, GPM6A, GPSM2, GPX3, GRAMD2B, GRIA2, GRP, GSTM2, GSTM5, HOPX, HOXA5, HS3ST1, HTATIP2, HTR2B, IGFBP6, IL15, IL17B, IL20RA, IL6R, IRAK3, ITM2C, KCNG1, KCNJ4, KCNN2, KIF5C, KIT, KLF2, KLF4, KLK7, KRT19, LIFR, LOXL2, LRP12, LY75, MAFB, MAFF, MAP3K8, MBP, MEOX2, MEST, MFAP2, MMP10, MMP11, MS4A2, MSX1, N4BP2L1, NAV2, NETO2, NPTX2, NR3C2, NR4A2, NRN1, OLFML1, P2RY14, PCLAF, PCP4, PDE2A, PDGFRL, PERP, PLA2G4A, PLAT, POPDC2, PPL, PRL, PSD, PTCH1, PTGS2, PTHLH, RASL11B, RBP1, RGS5, SATB2, SCD, SELE, SEMA5A, SERINC5, SERPINF1, SFRP1, SFRP4, SHOX2, SLC24A3, SOX17, SPSB1, STMN2, STRA6, SULF1, TACR2, TACSTD2, TFAP2C, TFPI, TFPI2, TNFSF10, TNN, TRIB1, TRPC4, TRPS1, TUBB2B, TYMS, UST, VCAN, WFDC1, WIF1, ZBTB16, ZFP36, ZFPM2, ZMAT3, ZNF365
Column: Table_1.XLSX-167_MRGs-gene
Caption: myometrium tissue (133 up-regulated and 134 down-regulated) were identified in GSE64763 (Figure 1A and **Supplementary Table 1**)  Click here for additional data file

Paper: PMC10150886
